Source: Rummagene, which extracts columns of genes from supplementary tables. Genes are given as human symbols even where the study used another organism, and not in the table's order.

Genes (1394): A1CF AACS AADAC ABAT ABCA6 ABCA8 ABCA9 ABCC2 ABCC3 ABCC9 ABCD2 ABHD17C ABI3BP ABLIM1 ABLIM3 ACACA ACER3 ACKR2 ACKR4 ACLY ACO1 ACOXL ACSL1 ACSL6 ACSS2 ACSS3 ACTA1 ACTA2 ACTC1 ACTN2 ACVR1C ADAM12 ADAM28 ADAMTS1 ADAMTS12 ADAMTS14 ADAMTS16 ADAMTS17 ADAMTS18 ADAMTS19 ADAMTS20 ADAMTS3 ADAMTS5 ADAMTS6 ADAMTS9 ADAMTSL1 ADAMTSL3 ADD3 ADGRB3 ADGRD1 ADGRF5 ADGRG6 ADGRL3 ADGRL4 ADGRV1 ADIPOQ ADIPOR2 ADORA2A ADRA1A AFF3 AGAP1 AGBL1 AGMO AHR AIG1 AK5 AK7 AKAP12 ALCAM ALDH1A1 ALDH1A2 ALDH1A3 ALOX5AP ALPL AMIGO2 ANGPT1 ANGPTL1 ANGPTL5 ANKH ANKRD1 ANKRD31 ANKRD44 ANKRD6 ANKS1A ANKS1B ANPEP ANTXR1 ANXA1 ANXA5 AOC1 AOX1 APBB1IP APOA1 APOD APP AQP1 ARHGAP11A ARHGAP15 ARHGAP20 ARHGAP22 ARHGAP24 ARHGAP29 ARHGAP31 ARHGAP42 ARHGEF3 ARL14EPL ARMC5 ARMCX2 ARMCX4 ARMH1 ARSB ART4 ASB5 ASPM ASPN ASS1 ASXL3 ATAD2 ATP10B ATP2A2 ATP8A2 ATP8B3 ATP8B4 B2M B4GALNT3 B4GALT6 BANK1 BCL11A BCL2 BCL2A1 BICC1 BICD1 BIN2 BLNK BMAL2 BMP5 BMP6 BMPER BNC2 BPIFC BTNL2 BTNL9 C17orf58 C2 C22orf23 C2orf72 C3orf70 C7 C8orf34 CA10 CA12 CA2 CA3 CA4 CABCOCO1 CABP1 CACNA2D3 CACNB2 CAD CADM1 CADM2 CALCR CALCRL CALD1 CALHM5 CAMK1D CAMK2N1 CAMK4 CARD11 CARMIL1 CASP1 CASP8 CASQ2 CAV1 CAV2 CAVIN2 CBLB CC2D2B CCBE1 CCDC3 CCDC68 CCDC80 CCDC85A CCDC88A CCL2 CCL21 CCL22 CCL4 CCL8 CCN2 CCN3 CCN4 CCNG2 CCSER1 CD163 CD200 CD200R1 CD226 CD28 CD4 CD47 CD69 CD74 CD83 CD86 CD8A CD96 CDCA5 CDCA7 CDCA8 CDCP2 CDH1 CDH11 CDH18 CDH2 CDH20 CDH24 CDH3 CDH5 CDH6 CDK14 CDK6 CDKL1 CDO1 CDON CELSR1 CENPE CENPF CEP112 CEP126 CEP131 CEP55 CEP76 CERS3 CFAP210 CFAP69 CFAP97D1 CFTR CGNL1 CH25H CHAF1B CHGB CHL1 CHLSN CHODL CHP2 CHRM2 CHST11 CHST9 CHSY3 CIB2 CIDEA CIITA CITED2 CKB CKM CLCA1 CLCN5 CLEC14A CLEC1B CLEC2B CLEC7A CLIC2 CLIC4 CLMP CLNK CLSTN2 CLVS1 CMIP CMTM8 CNDP1 CNTLN CNTN1 CNTN3 CNTN4 CNTN5 COBLL1 COL12A1 COL13A1 COL14A1 COL15A1 COL19A1 COL1A1 COL1A2 COL21A1 COL23A1 COL25A1 COL28A1 COL3A1 COL4A1 COL4A2 COL4A3 COL5A2 COL6A3 COL6A5 COL6A6 COL8A1 COLEC12 COMMD2 COTL1 COXFA4L3 CPE CPEB2 CPM CPNE8 CPXM2 CRACDL CREB3L1 CREB5 CRIM1 CRTAM CSAD CSRP3 CTDSPL CTSS CTTNBP2 CUBN CUL7 CXCL10 CXCL2 CXCL9 CXXC4 CYP1B1 CYP2R1 CYP4B1 CYP7A1 CYP7B1 CYTIP CYYR1 DAB1 DAB2 DACH1 DACH2 DAPK1 DCC DCDC2 DCN DDAH1 DDC DDR2 DDX28 DGAT2 DGKB DGKH DHRS9 DIAPH3 DIO1 DIO2 DIRAS2 DISC1 DKK2 DLC1 DLG2 DLGAP1 DLGAP2 DLL1 DMRT2 DNAH3 DNASE1L3 DNM3 DNMT3B DOCK10 DOCK2 DOCK3 DOCK8 DOK6 DPP10 DPYS DSG2 DUSP1 DUSP4 DYNC1I1 DYNLT5 DYRK3 DZIP1L EBF1 EBF2 ECRG4 EDA EDNRA EDNRB EFEMP1 EFNA5 EGFLAM EGR1 EGR2 EHBP1 EHF EIF1AD ELAPOR2 ELK3 ELMO1 ELMOD3 ELOVL5 ELOVL6 ELOVL7 EMP1 ENOX1 ENPP1 ENPP2 ENPP3 ENPP6 ENTPD1 ENTPD5 ENTREP2 EPAS1 EPB41L3 EPB41L4A EPHA3 EPHA4 EPHA5 EPHB2 EPHB6 EPS8 EPS8L3 EPSTI1 ERBB3 ERBB4 ERG ESAM ESM1 ESRRG ESYT3 ETS1 ETV1 ETV5 ETV6 EVI2B EXT1 EZH2 F13A1 F3 F8 FABP1 FABP4 FABP5 FAM110A FAM162B FAM171A1 FAM20A FAM241A FANK1 FAP FAR2 FASN FAT4 FBN1 FBN2 FBP1 FBXL7 FBXO47 FBXO48 FCHSD2 FCRLA FGD2 FGF10 FGF12 FGF18 FGF6 FGF7 FHIT FHL5 FJX1 FLI1 FLNB FLRT2 FLT1 FLT3 FLT4 FMNL2 FMO1 FMO2 FN1 FNBP1 FNIP2 FOS FOXP2 FRAS1 FREM1 FRMD3 FRMD4B FRMD5 FRMD6 FRMPD4 FRYL FST FSTL1 FSTL4 FSTL5 FYB1 FYN FZD3 G6PC1 GABRB2 GABRR1 GABRR2 GADD45A GALNT15 GALNT16 GALNT18 GALNT3 GALNT9 GAP43 GAPDH GARNL3 GAS7 GASK1B GATA4 GATA6 GBE1 GBP1 GCNT3 GFPT2 GGH GHSR GIMAP8 GJA1 GJC1 GLCCI1 GLCE GLI2 GLIPR1 GLIS3 GLRB GLYAT GMNC GNA14 GNAI1 GNG11 GPAT3 GPC3 GPC4 GPC5 GPC6 GPNMB GPR137C GPR160 GPR176 GPR65 GPR68 GRAMD1C GRAP2 GREB1L GRIA2 GRIA4 GRID2 GRIK2 GRIN3A GRK5 GRM7 GRM8 GSN GUCY1A1 GUCY1A2 GUCY1B1 GULP1 GXYLT2 GYG2 GYS2 H3-3A H3-3B HACD2 HACD4 HAMP HAO2 HAS3 HBB HCN1 HDAC9 HECTD2 HECW1 HEG1 HEPH HERC6 HES1 HES4 HEY1 HGF HHIP HHLA2 HK2 HLA-DRA HMCN1 HMCN2 HMGB2 HMGCLL1 HNF1B HNF4A HNF4G HOXA2 HPGD HPGDS HPSE2 HS3ST1 HS3ST3A1 HS6ST2 HSD11B2 HSPA12A HSPA13 HTR7 ICOS ID1 ID2 ID3 IDO2 IFI6 IFIT1 IFIT2 IFNAR2 IFT22 IGF1 IGF2BP1 IGF2BP2 IGFBP7 IGSF1 IGSF11 IGSF3 IKZF1 IKZF3 IL10 IL10RA IL16 IL18R1 IL1A IL1R1 IL1RAPL1 IL1RAPL2 IL2RB IL33 IL33R IL36R IL7 INPP4B INSIG1 IQGAP2 IRF8 ISM1 ITGA1 ITGA4 ITGA6 ITGA8 ITGA9 ITGBL1 ITM2A ITM2B ITPRIPL1 JAM2 JAZF1 JCAD JPH4 KCNA5 KCNC2 KCND2 KCNIP1 KCNIP3 KCNIP4 KCNJ15 KCNJ16 KCNK13 KCNK2 KCNK5 KCNMB1 KCNMB4 KCNN1 KCNN2 KCNQ5 KCNT2 KCP KCTD12 KCTD16 KCTD7 KCTD8 KDR KERA KIF11 KIF18B KIF20B KIF2C KIT KITLG KL KLB KLF2 KLF4 KLF5 KLHL14 KLHL35 KLHL4 KLHL5 KLRK1 KNG1 KRT20 KYNU LAMA4 LAMB1 LAX1 LCA5 LCP1 LCP2 LDB2 LDHC LEPR LGALS12 LGALS3 LGI1 LGR5 LHFPL3 LHFPL5 LHFPL6 LHX6 LIN7C LIN9 LMCD1 LMNTD1 LNP1 LNX1 LOX LPAR6 LPCAT2 LPL LRATD1 LRFN5 LRMDA LRP1B LRP2 LRP4 LRP8 LRRC31 LRRC3B LRRC43 LRRC7 LRRC8E LSAMP LTBP1 LUM LURAP1L LVRN LXN LY75 LYPD4 LYPD6 LYSMD4 LYVE1 LYZ MACROD2 MAGI1 MAGI2 MAL2 MALRD1 MAML2 MAN1A1 MAP1B MAP2 MAP2K1 MAP3K1 MAP3K5 MAP3K7CL MAP7 MAPK10 MARCHF1 MARCHF3 MARK1 MATN2 MBD4 MBOAT1 MCC MCOLN3 MCTP1 MCTP2 MDFIC MDP1 ME1 MECOM MED12L MEGF10 MEIS2 MEOX2 MERTK MEST MEX3B MGAM MGAT4D MGAT5 MGLL MGP MID1 MKX MLXIPL MMD MME MMP16 MMP27 MMRN1 MMRN2 MOB3B MOCS3 MPPED2 MPZ MRC1 MREG MS4A1 MSN MSR1 MT-ATP6 MT-CO1 MT-CO2 MT-CO3 MT-CYB MT-ND1 MT-ND2 MT-ND3 MT-ND4 MT-ND5 MT1F MUSK MX2 MYBL1 MYBPC1 MYBPHL MYC MYCN MYCT1 MYF5 MYH1 MYH11 MYH4 MYH6 MYH7 MYH8 MYH9 MYL12A MYL2 MYL3 MYLK MYO10 MYO1B MYO1D MYO1E MYO7B MYOCD MYOF MYOZ2 MYRIP NAALAD2 NAALADL2 NALCN NAP1L3 NCALD NCAM1 NCAPG NCF2 NCKAP5 NCOA7 NCR1 NDC80 NDRG1 NEBL NEGR1 NEK10 NETO2 NFKBIZ NHERF1 NICN1 NID1 NID2 NKAIN3 NLGN1 NOSTRIN NOVA1 NOX4 NPAS3 NPY5R NR2F1 NR2F2 NR4A3 NRAP NRCAM NRG1 NRK NRP1 NRP2 NRXN1 NTN1 NTN4 NTNG1 NTRK2 NTRK3 NUGGC ODAD4 OGN OLFM3 OPCML ORC1 ORC6 OSBP2 P2RY12 P2RY14 P2RY6 P2RY8 P3H2 PADI2 PAG1 PAK5 PALM2AKAP2 PANK3 PAPPA PAPPA2 PARD3B PARD6B PARD6G PARM1 PARP14 PARP8 PAWR PAX5 PAX7 PBX3 PCDH17 PCDH18 PCDH7 PCDH9 PCDHAC2 PCOLCE2 PCSK5 PDCD1LG2 PDCL PDE10A PDE1A PDE1C PDE3A PDE3B PDE8B PDGFD PDGFRA PDK4 PDLIM1 PDLIM3 PDZK1 PDZRN4 PECAM1 PELI2 PEX5L PGM3 PGM5 PHACTR2 PHLDB2 PI15 PI16 PID1 PIEZO2 PIGR PIGW PIK3C2G PIK3R3 PIP4K2A PITPNC1 PIWIL2 PKHD1 PKHD1L1 PKIB PKP4 PLA2R1 PLAT PLCB1 PLCB4 PLCE1 PLCXD3 PLD1 PLD5 PLEK PLEK2 PLEKHA5 PLEKHA7 PLEKHG1 PLIN1 PLK2 PLPP2 PLPP3 PLPPR4 PLXDC2 PLXNA4 PNPO PON3 POSTN PPARG PPM1E PPM1H PPM1M PPP1R16B PPP2R2B PRAME PRCP PRELP PREX1 PREX2 PRICKLE1 PRICKLE2 PRKAR2B PRKCB PRKCH PRKD1 PRKG1 PRLR PRMT8 PROM1 PROX1 PRR16 PRR5L PRRG4 PRTG PRXL2A PSAT1 PSMB3 PTCH1 PTCH2 PTCHD4 PTGDR PTGER2 PTGER3 PTK6 PTMA PTPN13 PTPRB PTPRC PTPRD PTPRE PTPRG PTPRH PTPRJ PTPRK PTPRO PTPRQ PTPRR PTPRT PTX3 QPCT QRFPR RAB11A RAB27A RAB27B RAB3C RAB44 RAB7B RAI14 RALB RAMP2 RANBP3L RAP1GAP2 RAPGEF4 RASAL2 RASGEF1C RASGRF2 RASGRP1 RBM47 RBMS3 RBP4 RBPJ RBPMS RBPMS2 RECK RELN RERG RERGL RESF1 RFTN1 RFX2 RGCC RGS1 RGS2 RGS4 RGS5 RGS6 RHBG RHOB RHOH RHOJ RIMS2 RIN3 RIPOR3 RNASE10 RNASE4 RNF125 RNF152 RNF180 RNF220 ROBO1 ROBO2 ROR1 ROR2 ROS1 RPL10 RPL23 RPL23A RPL34 RPL35A RPL39 RPLP1 RPS11 RPS20 RPS23 RPS29 RPS6KL1 RPS7 RPS8 RSAD2 RSPO2 RTKN2 RTN1 RUNDC3B RUNX1 RUNX1T1 RXFP1 RYR2 S100G S1PR1 SACK1A SAMD12 SAT1 SCAMP2 SCD SCG3 SCIN SCN3A SCN5A SCNN1B SCRG1 SDC2 SEC62 SELL SEMA3A SEMA3C SEMA3D SEMA3E SEMA3G SEMA5A SEMA6A SERPINB7 SERPINB8 SERPINE1 SERTM1 SESN3 SFRP2 SFRP4 SGCE SGCZ SGIP1 SGK1 SGK2 SGSM1 SGSM2 SH3BGRL2 SH3D19 SH3GL2 SHE SHISA3 SHOX2 SHROOM4 SHTN1 SI SIK2 SKA1 SKAP1 SLC11A1 SLC11A2 SLC12A1 SLC12A3 SLC13A1 SLC13A3 SLC15A1 SLC16A12 SLC16A7 SLC16A9 SLC17A1 SLC22A1 SLC22A15 SLC22A3 SLC22A4 SLC22A8 SLC24A2 SLC24A3 SLC25A33 SLC2A13 SLC2A2 SLC2A5 SLC35F2 SLC36A2 SLC38A4 SLC40A1 SLC44A5 SLC5A1 SLC66A1 SLC66A3 SLC6A6 SLC7A11 SLC7A13 SLC7A7 SLC7A8 SLC7A9 SLC8A1 SLC9A9 SLCO1A2 SLCO2A1 SLFN11 SLIT2 SLIT3 SLPI SNAPC2 SNX10 SNX32 SNX7 SOAT1 SORBS2 SORCS1 SORL1 SOX17 SOX5 SOX7 SPAG16 SPAG5 SPARC SPARCL1 SPATA9 SPC24 SPDEF SPMIP1 SPOCK1 SPON1 SPP1 SPRY1 SPRY2 SPTA1 SPTBN1 SPTLC3 SRGAP1 SRGN SRPX ST6GALNAC3 ST6GALNAC5 ST8SIA4 STAC STAT4 STEAP2 STEAP4 STK26 STK39 STOX2 STXBP5L STXBP6 SULF1 SUPT7L SVEP1 SYBU SYK SYN2 SYNPR TANC1 TANC2 TBC1D1 TBX3 TBXAS1 TC2N TCF15 TCF4 TECRL TEK TENM1 TENM2 TENM3 TENM4 TESPA1 TEX22 TFCP2L1 TFEC TFPI TFPI2 TGFBR3 TGM2 THBD THBS1 THBS4 THEMIS THRSP THSD7A THSD7B TIMD4 TIMP3 TINAG TIPE1 TJP1 TJP3 TLL1 TLR4 TM4SF1 TM4SF18 TMC7 TMCC3 TMEFF2 TMEM135 TMEM144 TMEM156 TMEM178B TMEM26 TMEM273 TMEM51 TMEM52B TMEM72 TMPRSS15 TMPRSS7 TMSB10 TMSB4X TMTC1 TNC TNFAIP8 TNFRSF11A TNFRSF21 TNFSF15 TNIP3 TNNC1 TNNC2 TNNI2 TNNT1 TNS3 TOP2A TOX TOX3 TRABD2B TRAM1L1 TRERF1 TRHDE TRIM29 TRPC3 TRPC4 TRPC6 TRPM3 TSHR TSPAN12 TSPAN13 TSPAN5 TTPA TUSC3 UACA UAP1 UBASH3B UHRF1 UNC13C UNC5C UNC5CL UPB1 UPP2 USH1C UST UTRN UXT VASH2 VAV1 VCAN VEGFC VEPH1 VIM VIPR2 VIT VSX1 VTCN1 VWA5A WDFY4 WDR17 WDR5B WDR72 WNT2 WNT5A WT1 WWC1 XCR1 XIRP2 XKR4 XPNPEP2 XYLT1 YOD1 ZBTB8A ZC3H12B ZFP36L1 ZFPM2 ZKSCAN4 ZMAT1 ZNF318 ZNF385B ZNF385D ZNF521 ZNF704 ZNF804A ZNF804B ZNFX1 ZSWIM2 ZWILCH
Column: 12864_2025_12251_MOESM2_ESM.xlsx-Table_S2-Unnamed_7

Genes (2072): AACS AAK1 ABCA1 ABCA5 ABCA8 ABCC1 ABCC9 ABCD3 ABCE1 ABHD17B ABHD2 ABI1 ABI3BP ABL2 ABLIM1 ABLIM2 ACACA ACACB ACAD11 ACAD8 ACADL ACADM ACADSB ACAP2 ACAT1 ACBD4 ACBD5 ACBD6 ACER3 ACKR4 ACLY ACO1 ACO2 ACOT13 ACOX1 ACOX2 ACSL1 ACSM5 ACSS2 ACSS3 ACTA1 ACTB ACTG1 ACTN2 ACTN3 ACTN4 ACVR1C ACYP2 ADAM10 ADAM12 ADAM9 ADAMTS12 ADAMTS18 ADAMTS2 ADAMTS20 ADAMTS9 ADAMTSL1 ADCY2 ADCY5 ADD1 ADGRA3 ADGRB3 ADGRL2 ADIPOQ ADIPOR2 ADK ADNP2 ADORA1 AEBP2 AFDN AFF1 AFF4 AFG1L AFG2A AGAP1 AGBL1 AGFG1 AGGF1 AGL AGMO AGO3 AGPAT1 AGPS AHCYL2 AIG1 AIMP1 AK1 AKAP6 AKAP7 AKAP8L AKAP9 AKR1C8 AKT2 ALDH16A1 ALDH1L2 ALDH7A1 ALDOA ALG13 ALG9 ALPK2 ALPK3 AMBRA1 AMN1 AMOT AMOTL1 AMPD1 ANAPC1 ANGPTL2 ANK1 ANKFY1 ANKHD1 ANKIB1 ANKRD1 ANKRD10 ANKRD11 ANKRD12 ANKRD13C ANKRD17 ANKRD23 ANKRD28 ANKRD44 ANKS1B ANO10 ANO5 ANO6 ANTXR1 ANTXR2 ANXA1 ANXA2 ANXA4 ANXA5 AOX1 AP2B1 AP3B1 AP3M1 AP4S1 AP5M1 APBB2 APC APLP2 APOBEC2 APP APPBP2 AQR ARB2A ARFGAP3 ARFGEF1 ARFGEF2 ARFIP1 ARG2 ARGLU1 ARHGAP10 ARHGAP12 ARHGAP17 ARHGAP18 ARHGAP22 ARHGAP24 ARHGAP28 ARHGAP29 ARHGAP31 ARHGAP35 ARHGAP42 ARHGAP5 ARHGEF10 ARHGEF11 ARHGEF12 ARHGEF26 ARHGEF28 ARHGEF6 ARID1B ARID2 ARID4A ARID4B ARID5B ARIH1 ARIH2 ARK2N ARL13B ARL15 ARL8B ARPP21 ART3 ASAP1 ASB15 ASB18 ASB2 ASB5 ASCC1 ASCC3 ASH1L ASPH ASXL2 ATAD2B ATE1 ATF2 ATF6 ATF7 ATF7IP ATG2B ATG5 ATG7 ATL2 ATM ATOSA ATP11B ATP11C ATP1A2 ATP1B1 ATP1B4 ATP2A1 ATP2A2 ATP2B1 ATP2B4 ATP2C1 ATP5F1A ATP5MC3 ATP5MG ATP5PO ATP6V0A1 ATP6V1C1 ATP8A1 ATP9B ATRN ATRNL1 ATRX ATXN1 ATXN2 ATXN7L1 AUH AUTS2 AVL9 AXIN2 AZIN1 B4GALT1 B4GALT5 B4GALT6 BABAM2 BACH1 BAZ1A BAZ1B BAZ2B BBS9 BBX BCAP29 BCAR3 BCAS3 BCKDHB BCL2 BCL2L13 BCL6 BEST3 BICD1 BICRAL BIN1 BIRC6 BLTP1 BLTP3B BLVRA BMAL2 BMPER BMPR1A BMPR1B BMPR2 BNC2 BPTF BRAF BRD10 BTAF1 BTBD1 BTBD7 BTBD9 BTC BTRC BZW1 C21orf91 C2CD5 C3orf70 C5orf34 C9orf72 CA3 CAB39 CACNA1S CACNA2D1 CACNA2D3 CACUL1 CADM1 CADM2 CALCOCO2 CALCRL CALD1 CALM1 CALM2 CALU CAMK2D CAMKMT CANX CAP2 CAPN3 CAPN8 CAPZA1 CAPZA2 CARMIL1 CASD1 CASK CASQ1 CAST CAT CAV1 CBFB CBLB CBX3 CCAR1 CCDC14 CCDC186 CCDC191 CCDC66 CCDC69 CCDC88A CCDC91 CCDC93 CCNC CCNL1 CCNT1 CCNT2 CCT2 CD200 CD47 CDC14A CDC42 CDC42BPA CDC42BPB CDC42EP3 CDH13 CDIN1 CDK1 CDK12 CDK14 CDK17 CDK19 CDK6 CDK7 CDKAL1 CDON CDS2 CEBPG CECR2 CELF1 CEP120 CEP170 CEP350 CEP63 CEP85L CEPT1 CERS6 CERT1 CFAP54 CFLAR CGGBP1 CHCHD3 CHD1L CHD2 CHD6 CHD9 CHIC2 CHL1 CHP1 CHPT1 CHRDL1 CHRNA1 CIDEA CKM CKMT2 CLASP1 CLASP2 CLCN5 CLIC4 CLIC5 CLIP1 CLK1 CLK4 CLMN CLMP CLOCK CLTC CMIP CMSS1 CMYA5 CNBP CNKSR2 CNOT10 CNOT4 CNTLN COBLL1 COG3 COG5 COL13A1 COL15A1 COL19A1 COL1A2 COL21A1 COL3A1 COL4A1 COL4A2 COL4A3 COL5A2 COL5A3 COLQ COMMD1 COP1 COPA COPB1 COPG1 COQ3 COX5A COX6A2 COX6C COX7B COX7C COXFA4 CPEB2 CPEB3 CPEB4 CPED1 CPLANE1 CPNE8 CREB1 CREB3L2 CREBBP CRIM1 CRK CRLS1 CRYAB CRYBG3 CS CSAD CSDE1 CSNK1G1 CSTF3 CTDSPL CTIF CTNNA3 CTNNBL1 CUL1 CUL2 CUL5 CUX1 CWC27 CWF19L1 CYB5B CYFIP1 CYP20A1 CYP4V2 CYRIA CYSTM1 DAAM1 DAB2IP DAG1 DAPK2 DBI DBT DCAF6 DCBLD2 DCLK1 DCN DCTN4 DDHD1 DDHD2 DDI2 DDR2 DDX5 DDX6 DENND2C DENND4A DENND4C DENND5B DEPTOR DERL1 DES DGAT2 DGKD DHRS3 DHX15 DHX29 DHX36 DHX9 DIAPH2 DIP2B DIPK1A DIS3L2 DISP1 DLAT DLC1 DLEC1 DLG1 DLG2 DMXL1 DMXL2 DNAH11 DNAJB4 DNAJC1 DNAJC10 DNAJC11 DNAJC6 DNM3 DNMBP DOCK1 DOCK11 DOCK4 DOCK7 DOCK8 DOCK9 DOP1A DPF3 DPP8 DPY19L1 DPY19L3 DPY19L4 DPYD DPYSL2 DSE DST DTNA DUSP10 DUSP4 DYNC1I1 DYSF DZIP1L EBF1 EBF2 ECHDC1 ECHDC2 ECHS1 ECM2 ECPAS EEF2K EEPD1 EFCAB7 EFNA5 EGF EGFR EHBP1 EHD2 EIF1 EIF2A EIF2AK4 EIF4A2 EIF4ENIF1 EIF4G2 EIF4G3 ELAPOR2 ELF1 ELL ELL2 ELMO1 ELMOD3 ELOVL5 ELOVL6 ELOVL7 ELP4 EML1 EML4 EMP1 EMSY ENAH ENO3 ENOX1 ENOX2 ENPEP ENTPD1 EP300 EPB41 EPB41L2 EPB41L3 EPB41L4A EPB41L5 EPC1 EPHX2 EPRS1 EPS15 EPS15L1 ERBB4 ERBIN ERC1 ESR1 ESRRG ETFA ETFDH ETFRF1 ETNK1 ETV1 ETV4 ETV5 ETV6 EVI5 EWSR1 EXOC5 EXOC6B EXT1 EXTL3 EYA1 EYA3 EYA4 F3 FABP3 FABP4 FAF1 FAH FAM120C FAM133B FAM135A FAM13A FAM13C FAM149B1 FAM184B FAM193A FAM222B FAM227B FAM241A FAM91A1 FAP FARP1 FASN FAT1 FBP2 FBXL17 FBXL20 FBXL5 FBXL7 FBXO11 FBXO32 FBXO34 FBXO40 FBXW11 FBXW7 FCHO2 FCHSD2 FER FERMT2 FGD4 FGF2 FGFR1 FGGY FHIP1A FHIP2A FHIT FHOD3 FIGN FILIP1 FILIP1L FKBP5 FLNC FMNL2 FMO4 FNBP1 FNBP4 FNDC1 FNDC3A FNDC3B FNIP1 FNIP2 FNTB FOCAD FOXJ3 FOXN2 FOXN3 FOXO1 FOXO3 FOXP1 FOXP2 FRAS1 FRMD4A FRMD4B FRMD6 FRS2 FRYL FSD2 FSTL4 FTO FUBP1 FXR1 G3BP2 GAB1 GAB2 GADL1 GALNT1 GALNT11 GALNT16 GALNT17 GALNT18 GALNT2 GALNTL5 GANC GAPDH GAREM1 GARRE1 GARS1 GATAD2B GBE1 GBF1 GCC2 GEMIN2 GFOD1 GGNBP2 GHR GJC1 GLCCI1 GLCE GLG1 GLI2 GLS GLYR1 GMDS GNA13 GNAI1 GNAQ GNB1 GNG12 GOLGA5 GOLGB1 GOLIM4 GOPC GOSR1 GPAT4 GPATCH2 GPATCH8 GPBP1L1 GPC3 GPC4 GPC5 GPC6 GPCPD1 GPD2 GPHN GPI GPR176 GPR180 GRAMD1B GRB10 GRIA4 GRID2 GRK3 GSK3B GSN GTF2F2 GTF2I GTF2IRD1 GTSF1 GULP1 GXYLT2 GYG2 GYS2 HACD1 HACD2 HACL1 HADH HBP1 HCFC2 HDAC8 HDAC9 HDIP1 HDLBP HECTD1 HECTD2 HECTD4 HECW2 HELZ HERC1 HERC2 HERC4 HIBADH HIF1A HIP1 HIPK2 HIPK3 HIVEP1 HK1 HK2 HLCS HMBOX1 HMCN2 HNMT HNRNPDL HNRNPLL HNRNPM HNRNPR HNRNPU HOMER1 HOXA5 HOXA9 HPSE2 HS3ST5 HS6ST2 HSD17B12 HSD17B4 HSP90AA1 HSPA12A HSPB8 HSPD1 HSPG2 HSPH1 HYCC1 HYCC2 IARS1 IBTK ICE2 IDE IDH1 IDH3A IFNAR2 IFRD1 IFT52 IFT81 IGSF3 IKZF2 IKZF5 IL6R IL6ST ILRUN IMMP2L IMMT INO80 INO80D INPP4B INSR INTS2 INTS6 INTS8 INVS IP6K1 IRS1 IRS2 ITCH ITFG1 ITGAV ITGB1 ITGB6 ITIH5 ITM2B ITPR1 ITPR2 ITSN1 JAG1 JAK2 JARID2 JAZF1 JMJD1C JPH1 KANK1 KANSL1 KANSL1L KAT2B KAT6B KBTBD12 KCMF1 KCNB1 KCNMA1 KCNN3 KCNQ5 KCTD16 KCTD8 KDM1A KDM2A KDM5B KDM6A KHDC4 KIAA0319L KIAA0408 KIAA0930 KIAA1217 KIAA1328 KIF13A KIF13B KIF16B KIF1B KIF21A KIF5B KLB KLF12 KLF6 KLHDC10 KLHL13 KLHL15 KLHL24 KLHL29 KLHL3 KLHL31 KLHL41 KMT2C KMT2E KMT5A KMT5B KPNA4 KRAS KRIT1 KSR1 KTN1 L2HGDH LAMA4 LAMB1 LAMC1 LARGE1 LARP1B LARP4 LARP7 LATS1 LCOR LCORL LDHA LDLR LDLRAD3 LGALS12 LGR4 LHFPL3 LHPP LIFR LIMCH1 LIN7A LIPA LIPE LMCD1 LMO7 LMOD2 LMOD3 LNPEP LNPK LONP2 LOXL2 LPGAT1 LPIN1 LPL LPP LRBA LRCH3 LRIG1 LRIG3 LRMDA LRP2BP LRP4 LRP6 LRRC2 LRRC39 LRRC8D LRRFIP2 LRRK1 LRRK2 LSS LUC7L2 LUC7L3 LYST MACF1 MACO1 MACROD2 MAGI1 MAGI2 MAGI3 MAGT1 MALT1 MAML2 MAML3 MAN1A1 MAN1A2 MAN2A1 MAP2K1 MAP2K4 MAP2K5 MAP2K6 MAP3K1 MAP3K2 MAP3K20 MAP4 MAP4K3 MAP4K4 MAP4K5 MAPK1 MAPK14 MAPK9 MAPKAPK5 MAPT MARCHF6 MARCHF7 MARK1 MARK2 MARK3 MAST2 MAST4 MATN2 MATR3 MBNL1 MBNL2 MBTD1 MCCC1 MCCC2 MCM10 MCTP2 MDFIC MDH1 MDM4 MDN1 ME1 ME3 MECOM MED12L MED13 MED13L MEF2A MEF2C MEGF10 MEIOB MEIS1 MEIS2 MEMO1 MERTK METTL25 MFN1 MFSD8 MGAT4A MGAT5 MGLL MGST1 MIA3 MIB1 MICU1 MICU2 MICU3 MID1 MIER1 MIGA1 MIPOL1 MITF MKLN1 MLF1 MLIP MLLT10 MLLT3 MLXIPL MMD MMUT MNAT1 MOB3B MON2 MOSMO MPC2 MPDZ MPP7 MPZL1 MRAS MRPL30 MRPS9 MRTFB MSH4 MSI2 MSRA MSRB3 MSS51 MT-ATP6 MT-CO1 MT-CO2 MT-CO3 MT-CYB MT-ND1 MT-ND2 MT-ND3 MT-ND4 MT-ND4L MT-ND5 MTARC2 MTDH MTIF2 MTMR3 MTSS1 MTUS1 MUSK MYBPC1 MYBPC2 MYBPH MYCBP2 MYH1 MYH4 MYH7 MYL1 MYL11 MYL2 MYL3 MYLK MYO10 MYO18B MYO1B MYO1E MYO6 MYO9A MYO9B MYOM1 MYOM2 MYOM3 MYOT MYOZ1 MYOZ2 MYPN N4BP2 NAA15 NAA35 NAALADL2 NAB1 NALCN NAMPT NAV1 NAV3 NBEA NBEAL1 NBN NBR1 NCALD NCAM1 NCBP1 NCK1 NCKAP1 NCKAP5 NCOA1 NCOA2 NCOR1 NCOR2 NDFIP1 NDFIP2 NDUFAF7 NDUFB1 NDUFB5 NDUFS1 NDUFS4 NEB NECTIN3 NEDD4 NEDD4L NEK1 NEK7 NEO1 NEXN NF1 NFAT5 NFATC3 NFE2L2 NFIA NFIB NFX1 NFYC NGLY1 NHSL1 NID1 NID2 NIN NIPBL NKAIN3 NKTR NLK NNT NOS1 NOTCH2 NOVA1 NPAS2 NPAS3 NPEPPS NPSR1 NR3C1 NR3C2 NRAP NREP NRF1 NRG4 NRIP1 NRP1 NSD1 NSD3 NSRP1 NT5C2 NT5DC1 NTMT2 NTN1 NUAK1 NUBPL NUDT3 NUFIP2 NUMB NUP107 NUP205 NUSAP1 NVL NXN OBSCN ODAD4 ODR4 OGT OLA1 OPHN1 OPTN ORC4 OSBPL11 OSBPL1A OSBPL8 OSBPL9 OSTF1 OTUD6B OXCT1 OXR1 P3H2 P4HA1 PACSIN2 PAFAH1B1 PAG1 PAK2 PALLD PALM2AKAP2 PALMD PALS1 PAM PAN3 PANK3 PAPOLA PARD3 PARD3B PARG PARN PARP8 PARVA PATJ PAX7 PBRM1 PCBP2 PCCA PCCB PCDH7 PCDH9 PCF11 PCGF3 PCM1 PCMT1 PCMTD1 PCNP PCNX1 PCSK5 PCYT1A PDE1A PDE3A PDE3B PDE4B PDE4D PDE4DIP PDE5A PDE7A PDE7B PDE8A PDE8B PDGFC PDGFD PDHA1 PDHB PDHX PDLIM3 PDLIM5 PDLIM7 PDS5B PDSS2 PDZRN3 PDZRN4 PEAK1 PEBP4 PELI2 PEX11A PEX14 PEX3 PEX7 PFKFB1 PFKM PGAM2 PGM2L1 PGM3 PGRMC2 PHACTR2 PHACTR4 PHF14 PHF20L1 PHF21A PHIP PHKA1 PHKB PHLDB2 PHTF2 PI4K2B PIAS1 PIBF1 PICALM PIK3C2A PIK3C2G PIK3C3 PIK3CA PIK3CB PIK3R1 PIP4K2A PITPNA PITPNC1 PJA2 PKM PKN2 PLAAT3 PLCB1 PLCB4 PLCD4 PLCE1 PLCL2 PLD1 PLEKHA5 PLEKHM2 PLIN1 PLN PLPP1 PLSCR4 PLXDC2 PNISR PNN PNPO PODN POGLUT1 POLH POLR2B PON2 PON3 POR POU2F1 PPA2 PPARA PPARD PPARG PPARGC1A PPAT PPFIBP1 PPHLN1 PPIP5K2 PPM1B PPM1H PPM1K PPM1L PPP1CB PPP1R12A PPP1R12B PPP1R13B PPP1R14C PPP1R3A PPP1R3B PPP1R9A PPP2R1B PPP2R2A PPP2R3A PPP2R5A PPP2R5C PPP2R5E PPP3CA PPP3CB PPP3CC PPP3R1 PPP4R3B PPP6R2 PPTC7 PREPL PREX2 PRICKLE2 PRKAA2 PRKAG2 PRKAG3 PRKAR1A PRKAR2A PRKAR2B PRKCA PRKCE PRKCQ PRKD3 PRKG1 PRKN PRLR PRMT3 PROM1 PRPF39 PRPF40A PRR16 PRR5L PRRC2B PRRG1 PSAP PSAT1 PSD3 PSEN1 PSMB2 PSMC6 PSMD1 PSMD5 PSME4 PSPC1 PSPH PSTPIP2 PTBP2 PTGER3 PTK2 PTPN11 PTPN12 PTPN13 PTPN14 PTPN2 PTPN4 PTPN9 PTPRG PTPRK PTPRM PTPRS PUM2 PUM3 PUS10 PXK PYGL PYGM QKI QTMAN R3HDM1 R3HDM2 RAB10 RAB11FIP2 RAB14 RAB1A RAB30 RAB3GAP1 RAB5A RAB6A RABEP1 RABGAP1 RABGAP1L RAD23B RAD50 RAD51B RAF1 RALGAPA1 RALGAPA2 RANBP17 RANBP6 RAP1B RAP1GDS1 RAPGEF2 RAPGEF4 RAPGEF6 RASA1 RASA2 RASSF3 RB1CC1 RBFOX1 RBFOX2 RBL2 RBM15 RBM25 RBM26 RBM39 RBM41 RBM47 RBM6 RBMS1 RBMS3 RBPJ RBPMS RC3H1 RCAN2 RCBTB2 RCOR3 REEP1 REEP3 RELCH RETREG1 RETSAT REV1 REV3L RFFL RFX7 RGCC RGL1 RGS7 RHEB RHOA RHOBTB1 RHOBTB3 RHOQ RIC8B RICTOR RIN3 RIOK3 RNF10 RNF115 RNF125 RNF130 RNF144A RNF144B RNF150 RNF169 RNF19A RNF19B RNF216 RNF217 RNF38 RNF4 RNLS RNMT ROBO1 ROCK1 ROCK2 RORA RPAP2 RPGRIP1L RPL10 RPL27 RPL34 RPL35A RPL37A RPL39 RPLP1 RPRD2 RPS11 RPS13 RPS16 RPS21 RPS23 RPS24 RPS26 RPS27 RPS28 RPS29 RPS6KA3 RPS6KA5 RPS6KC1 RPS7 RPTOR RSBN1L RSPRY1 RSRC1 RSRC2 RSU1 RTN4 RTRAF RUFY1 RUFY2 RUNDC3B RUNX1 RUNX1T1 RYBP RYR1 RYR2 RYR3 SACM1L SAMD4A SAMD8 SAP130 SAR1B SASH1 SAT1 SBF2 SBK1 SCAF11 SCAF4 SCAF8 SCAPER SCARB1 SCD SCFD2 SCHIP1 SCN4A SCPEP1 SCYL2 SDCCAG8 SDHB SEC24A SEC24B SEC31A SEC63 SECISBP2L SEL1L SEMA3C SEMA5A SEMA6A SENP6 SENP7 SEPTIN11 SEPTIN7 SERBP1 SERPINH1 SESN1 SESTD1 SETBP1 SETD2 SETD5 SETD7 SFT2D1 SFXN5 SGCD SGK2 SGK3 SH3D19 SH3GLB1 SH3KBP1 SHOC2 SIK2 SIK3 SIN3A SIPA1L3 SLAIN2 SLC12A2 SLC16A10 SLC16A7 SLC1A3 SLC1A5 SLC20A1 SLC20A2 SLC22A3 SLC23A2 SLC24A3 SLC25A12 SLC25A13 SLC25A16 SLC25A17 SLC25A21 SLC25A26 SLC25A3 SLC25A36 SLC25A4 SLC25A40 SLC2A13 SLC30A5 SLC30A9 SLC33A1 SLC35A3 SLC36A2 SLC38A2 SLC38A4 SLC38A6 SLC38A9 SLC39A10 SLC39A11 SLC3A1 SLC44A1 SLC4A4 SLC4A7 SLC7A11 SLC7A2 SLC7A8 SLC8A3 SLC9A4 SLC9A9 SLC9B2 SLCO5A1 SLF2 SLMAP SLN SLTM SMAD2 SMAD3 SMAD5 SMAD6 SMARCAD1 SMARCC1 SMCHD1 SMG1 SMPX SMURF2 SMYD1 SMYD3 SND1 SNRK SNRNP70 SNTB1 SNX10 SNX14 SNX2 SNX24 SNX4 SNX6 SNX7 SNX9 SOBP SOCS5 SON SORBS1 SORL1 SOS1 SOS2 SOX5 SOX6 SPAG9 SPARCL1 SPART SPATS2L SPECC1L SPG11 SPIRE1 SPPL3 SPRED2 SPRY1 SPTB SPTBN1 SRBD1 SREK1 SRGAP1 SRL SRP72 SRPK2 SRRM1 SRRM2 SRSF11 SRSF4 SS18 SSBP2 SSH2 SSX2IP ST3GAL3 ST3GAL6 ST7 ST7L STAG1 STAM2 STAT5B STAU1 STAU2 STIM1 STK3 STK38L STK39 STON2 STRADB STRBP STRIP2 STRN3 STT3B STX17 STX8 SUCLG2 SUFU SUGCT SUGT1 SULF1 SUPT20H SUZ12 SVEP1 SVIL SWT1 SYCP2 SYNE2 SYNE3 SYNJ1 SYNPO2 SYPL1 SYPL2 SYTL2 TAB2 TACC2 TAF15 TAF1D TAF2 TANC1 TANC2 TAOK1 TAOK3 TARBP1 TARDBP TASOR TASP1 TAX1BP1 TBC1D12 TBC1D15 TBC1D20 TBC1D23 TBC1D4 TBC1D5 TBC1D8 TBCK TBK1 TBL1XR1 TBL2 TCF12 TCF4 TCF7L2 TCP11 TCTN2 TDRD3 TDRD7 TEAD1 TECRL TEFM TENM1 TENM3 TENM4 TENT2 TENT4B TET1 TEX9 TFCP2 TFDP2 TFRC TGFB2 TGFBR3 THOC1 THOC2 THRB THRSP THSD4 THUMPD3 TIA1 TIAL1 TIMMDC1 TINAGL1 TKT TLE4 TLK1 TLN2 TM2D1 TMCC1 TMEM117 TMEM120B TMEM131L TMEM135 TMEM164 TMEM182 TMEM233 TMEM245 TMEM260 TMEM266 TMEM38A TMEM38B TMEM39A TMEM50B TMEM65 TMEM68 TMOD1 TMTC1 TMTC2 TMTC4 TNFAIP8 TNIK TNKS TNKS2 TNNC2 TNNI1 TNNI2 TNNT1 TNNT3 TNPO1 TNPO3 TNRC6A TNRC6B TNS1 TNS3 TOGARAM1 TOR1AIP1 TP63 TPI1 TPK1 TPM1 TPM2 TPR TPT1 TRA2A TRABD2B TRAF3IP2 TRAK1 TRAPPC8 TRARG1 TRDN TRIM24 TRIM33 TRIO TRIP12 TRIT1 TRMT11 TRMT1L TRPC1 TRPM3 TRPM7 TRPS1 TRRAP TSC22D2 TSEN2 TSHR TSHZ1 TSPAN12 TSPAN5 TTBK2 TTC13 TTC14 TTC17 TTC28 TTC3 TTC7B TTLL11 TTLL3 TTLL5 TTLL7 TTPA TUT4 TXLNB TXNIP TXNL1 TXNRD1 UACA UBAC2 UBAP2 UBB UBE2B UBE2D1 UBE2E2 UBE2E3 UBE2G1 UBE2H UBE2K UBE2W UBE3A UBE3C UBE4B UBR1 UBR2 UBR3 UBR4 UBR5 UGP2 UIMC1 ULK2 UMAD1 UNC45B UQCC1 UQCR11 UQCRC2 UQCRFS1 URI1 USF3 USO1 USP10 USP13 USP15 USP20 USP25 USP28 USP3 USP33 USP34 USP40 USP47 USP53 USP54 USP8 USP9X USP9Y UST UTP20 UTRN UVRAG VAPA VCAN VCL VIM VIRMA VKORC1L1 VLDLR VMP1 VPS13A VPS13B VPS13C VPS13D VPS37A VPS39 VPS41 VPS50 VPS53 VPS54 VPS8 VRK2 VTI1A VWA8 WAC WAPL WASF2 WASHC4 WASHC5 WBP1L WDFY2 WDFY3 WDPCP WDR26 WDR33 WDR43 WDR7 WDR70 WIPF3 WIPI1 WNK1 WNK2 WNT5B WSB1 WWC2 WWOX WWP1 WWTR1 XIAP XIRP2 XKR6 XPO1 XPOT XPR1 XRN1 XRN2 YAF2 YAP1 YBX3 YIPF7 YTHDF3 YWHAE ZBTB16 ZBTB20 ZBTB38 ZBTB44 ZC3H13 ZC3H14 ZC3H6 ZC3H7A ZCCHC14 ZCCHC2 ZCCHC7 ZDHHC17 ZDHHC20 ZEB1 ZFAND1 ZFAND3 ZFAND5 ZFAND6 ZFC3H1 ZFHX4 ZFP2 ZFP36L1 ZFPM2 ZFR ZFYVE16 ZFYVE26 ZFYVE9 ZHX2 ZHX3 ZMYM2 ZMYM4 ZMYND11 ZMYND8 ZNF106 ZNF146 ZNF16 ZNF207 ZNF280D ZNF292 ZNF326 ZNF385B ZNF395 ZNF423 ZNF462 ZNF507 ZNF521 ZNF532 ZNF609 ZNF618 ZNF638 ZNF644 ZNF782 ZNF827 ZNRF1 ZNRF2 ZRANB2 ZSWIM2 ZYG11B ZZEF1 ZZZ3
Column: 12864_2025_12251_MOESM2_ESM.xlsx-Table_S3-Unnamed_7

Genes (106): ABHD2 ACADL ACLY ACSL1 ACSM5 ADAMTS18 ADAMTS20 AFF1 AGBL1 ALDH16A1 ANGPT1 ARHGAP18 ASB18 ATF6 ATP1B1 ATP1B4 AUTS2 CA3 CAMK2D CECR2 CMSS1 COL15A1 COQ8A DAB1 DAB2IP DDX5 DNAH11 DNAJB4 DNM1L ELOVL6 EML1 ENAH ESRRG FBXL7 FBXO32 FKBP5 FRAS1 G3BP2 GAB2 GADL1 GALNT16 GFOD1 GPC5 HERC4 HSPA8 HSPB1 HSPH1 IARS1 IFI44L IFRD1 IVNS1ABP KCNJ3 KIAA0408 LMNTD1 LMOD2 LMOD3 LPIN1 MAGI1 MCTP2 MSRB3 MYBPC1 MYL1 MYOZ1 MYOZ2 NAMPT NCK1 NRG2 NT5DC1 OGT OLA1 PANK3 PDE4DIP PDE7B PDLIM3 PI15 PLEKHA5 PPP1R3B PSD3 PTGER3 PTPRM RBPJ RORA RYR2 SAT1 SMAD3 SNTB1 SNX7 SORBS1 SPRY1 SSBP2 ST7 TECRL THRSP TPT1 TRIM10 TRNAU1AP TRPS1 TTPA TXNIP UACA UBE2E3 UNC45B USP25 XPOT YAP1 YBX3
Column: 12864_2025_12251_MOESM2_ESM.xlsx-Table_S4-Unnamed_7

Paper: PMC12619185 (part 1 of 3)
